Paper: PMC8225513
Gene lists read by software from the paper's tables and supplementary files (Rummagene). Names were converted to human gene symbols, whatever the organism studied; row order is not kept.

Column: 41388_2021_1847_MOESM2_ESM.xlsx-SW480-Unnamed_2
Caption: We further assessed the transcriptional program after TGM**2**  Supplemental Table S2
Genes (1784): TGFBR3, RB1, CAPN9, CYP2W1, CPM, ACOT7, VSIG2, ABCB1, OAZ1, NLRP1, CLDN12, ADGRG7, HDC, CMC2, H2AC6, SERINC5, ZNF211, CDS1, F3, NRP2, MGLL, KDM6B, WNT4, RASEF, MYLK, TRPV5, ZNF10, DNALI1, PPP1R36, TIMP1, GTF2H3, COL16A1, ZNF268, LSMEM1, H2BC15, ANO8, CTSK, CD14, VGF, RIT1, TAF4B, LAGE3, SNCG, TEK, SDC3, LGALS7B, TENM1, CAV1, PIERCE1, OLFML2A, GCNT3, MTMR6, MN1, PHETA2, HNRNPUL1, ZNF724, CERCAM, TCEAL1, STEAP4, C16orf46, PPP4R4, SGPP2, SLC22A1, POLK, PAX4, TLR1, ADAT3, ZNF182, SEZ6L2, C1QTNF12, POLB, KCNK5, VSIG10, NICN1, AKR1B1, MUC4, EFNB1, LRRC66, RAB3IL1, COL9A3, GJB5, CMBL, YPEL1, FTO, IHH, TXNL4B, SLC5A1, DDA1, SIGLEC15, REG4, NEURL1B, DISP3, PSMA7, SLC22A13, KAZN, EPS8L1, TRPC1, MYLK3, ADGRL1, CFAP61, GNB1L, CYP3A5, RENBP, SH2D5, CHST5, MIPOL1, PDE12, FRK, PROC, ZNF697, RNF2, ZNF280A, KCP, EXT2, LRRC8B, SLC8A1, ADRB1, MID1, RAPGEFL1, LCK, EMP1, TBL1X, B3GALT6, FRMPD3, SLC38A11, RNF11, SKA3, CRACD, LDLRAD4, TOB1, RFX6, SMCO4, MUC2, PDGFRB, UBXN8, SPATA7, TIPE3, KLHL7, BACH1, SULT1B1, HSD17B2, TTC1, ACTN4, KRT12, CHST11, ISLR, PLBD1, ATP6V0D1, ZC4H2, COMMD7, NEXN, FRZB, CCER2, CEP89, ACSL3, OTX1, CEACAM6, GPRC5B, GULP1, ADAMTS7, PC, CACNA1I, GABBR1, IFNGR2, FMOD, MPHOSPH6, ZDHHC20, KRCC1, SHROOM4, SV2A, LYPLA1, CHRNA7, FAM78A, DDIT3, NKPD1, MYH7B, SUSD2, IL22RA1, DNAH7, TPO, CDA, UNC5B, FLVCR2, RASSF6, TMEM231, HAS3, CCN3, CITED4, GMFB, USF3, CD37, SGCB, GPR17, CCDC136, HSPA12A, ATP6V1D, EVI5L, RIPOR1, ZNF875, DUSP7, MYOM3, P2RY2, SLC20A1, GPR20, SERPINB7, OTULINL, ALOX12, SEMA4G, MYO5B, ITGAM, CASKIN1, C3orf18, TMEM132B, TCF7, FAHD2A, ZNF350, TXNDC12, KLHL5, ABAT, PKHD1, SMAP2, VKORC1L1, AANAT, SYTL2, PKIG, CBLN1, SLC2A12, NUAK2, GRB10, TARS2, CTSB, MLX, DBP, S100A5, ELK4, PBXIP1, CCRL2, IL20RB, HPDL, NIPAL3, SLC2A2, FSCN1, MLF1, PDC, LPCAT4, TTLL7, C1orf53, SH2D1B, CNPY4, TMEM71, LCLAT1, CAPN5, ALKAL2, CES1, FGFR3, BAD, CEBPA, ZNF462, SLC25A19, SNRNP27, SDR16C5, SYNPO, TMEM63C, GALK2, ZNF26, IL18R1, CFAP251, FOXQ1, PCSK5, NPAS2, ANGPTL1, ALOX5, KIF7, PSMC3IP, RARG, EXOSC5, MUC5AC, ENTPD6, PDGFA, H2BC12, SH3D19, NUCLEOLIN, ELF4, SP8, RARRES1, SLC15A2, REEP4, PLXND1, GALNT5, DNAAF3, FBXL16, GAREM1, VANGL1, CRACR2B, PRR18, RHBG, EPHA4, CNTNAP1, ITGB5, ABCG1, IGLON5, STOX1, ZNF429, KLHL29, ARL13B, COXFA4L3, NMNAT2, CACFD1, DZIP1, TMBIM4, SERPINE2, CD82, ATOH8, TRIM47, CYP24A1, SEPTIN8, AP3M2, ZNF419, CAB39L, EXOC3L4, ENDOD1, PANX2, APLP2, C1QTNF2, CELSR1, ZNF556, LOC124902694, RCAN1, PPCS, ROBO2, SERPINE1, H2AC11, CFAP69, GSPT1, TDO2, KCNC4, NCR3LG1, CNBP, PCDH12, GSDMA, TCEA2, RYR1, ELF5, AOPEP, HNF4A, OR2A7, MED24, RDX, EZH1, AOC1, FBXO16, MAML1, BCAS3, TOR1AIP1, SLC16A12, RAD9A, PTGES3L, SYT5, CDH7, FAM169A, CCDC116, LPAR6, C1orf21, IGFBP6, PARK7, SP140, PDE2A, FNDC8, CORO2A, ADGRB2, GFOD1, NARF, LINGO1, MYC, PHLPP2, SDCBP2, PLSCR4, CAPN8, MMP10, SEMA6C, MAP6D1, GAL3ST4, LGALS1, PLEKHG4B, GALNT14, LPCAT2, AP1S3, BCL9L, GRAMD2B, CALR, CST1, PRKCD, PDE10A, ACVRL1, OSGIN1, DUSP4, NKIRAS1, ASCL2, TBX1, FAM53B, TRABD2B, C17orf113, SAXO3, PSMC3, BEAN1, VSIG10L, CLPTM1L, GALNT12, HMOX1, URM1, MRAP2, MPP1, KLK10, CAVIN4, ANXA10, NAPA, DCAF6, TRPV6, IL17D, FOXJ1, LIAT1, ABL1, CEACAM5, TSHZ1, RP9, LRRC7, ANXA4, CCL20, SYT12, CSRNP3, NTN4, CCDC9B, TMCC3, PCSK6, EBF4, UACA, TAS2R4, S100A2, CELA2B, COL17A1, CEACAM7, SERPINA5, CDYL2, HIPK3, CDK2AP1, TPK1, PGAP3, PPP1R1B, PRSS1, DUOX2, DGUOK, FSTL3, WNT10B, CGNL1, TP53INP2, SCOC, IL1RN, GPR137B, ARMCX4, EAF2, ARFRP1, CLEC4A, ZNF684, BARX2, CDKN2D, ARID3A, KRT7, PLIN1, DNASE1L2, MFGE8, RFPL4A, WNK4, SPAAR, CLCN6, SRD5A3, CYP4F11, SMPD3, GPNMB, MOK, CABP7, THPO, CHRNA5, GABRA3, LRGUK, C1QTNF1, GYG2, PCSK4, EID2B, ANP32B, B3GAT1, TEX19, DEPTOR, TOLLIP, CIMIP5, SH3GL1, PDGFB, TEAD2, TP53INP1, PRAME, CHAC1, BBS4, GPR37, TNIP1, SLC1A1, MAOA, PLAC8, SERPINI1, CEACAM19, POU2AF3, SUCO, SSH3, OR2AG2, TMED4, PRSS8, C11orf91, SASH1, NUP62CL, ARL14, HSPD1, HES7, MYBPC1, TMEM217, ZNF154, MUCL3, ERFL, CLDN9, GPR176, TADA2B, RIPOR3, PTPRE, FNDC3B, HSD17B6, SPEF1, ZNF319, TP53AIP1, TTC9B, UPK3B, KLRC2, CCDC88A, KLK14, GCA, MAPT, TMEM238L, BID, ERVMER34-1, BRD3OS, TMEM150B, CLMN, ADRB2, OSCP1, SCNN1D, FRMD6, GPN1, CLDN3, MON1A, KCNS2, FAM227B, PM20D2, MCFD2, LIMA1, GPX2, PLLP, MICAL2, PRKN, FBXO6, DNAJB5, PAQR5, BAAT, NUCKS1, ARSI, DNAI3, MROH8, CISH, TTLL12, RPL18, LDHD, IMPG2, TMC6, PLEKHB1, MOGAT2, LCAT, MSS51, CRY2, SPA17, HR, ZNF414, PTPRH, SACK1E, CENPO, BTNL8, NAV3, TSPAN1, FAM228B, SMAD7, CEACAM18, SLC7A7, CAMK2B, KISS1R, PAQR3, MCTP1, ZNF155, HMBS, IGIP, KIAA1614, STMN1, MUC16, TTC39A, TNFRSF11B, CCDC13, BEND7, IFT122, SULF2, CCDC8, CCDC181, EDAR, ADTRP, GATA5, KLHL3, PCCA, BBOF1, RAB11FIP1, TOP1MT, TMC5, FGD2, SIGLEC12, CHD3, VILL, DLX2, SPTLC2, KLF2, CDHR4, LCA5L, AURKC, PACS1, PRDM8, METTL23, HHLA2, DDT, PLPPR2, PEPD, BCL11B, CLDN1, GAL, SCARA3, MRPL54, POU2F3, C10orf143, MFSD2A, MLLT11, C1S, SLC2A6, COMMD9, RS1, SET, OBSL1, TNXB, CSAG1, ZNF567, DNAH5, C2orf72, SLC12A8, DAPK1, SYT17, GAL3ST1, LOC124900467, MGAT4A, RRBP1, UFSP1, ZSWIM8, CXCL3, APBB3, MEGF9, LOXL4, EMID1, BPNT2, THAP8, TRIM31, IL11, ANKRD52, IL23A, TRIP6, SSRP1, KLF5, CLDN23, BHLHE41, NKAIN4, FAM3D, OLFML2B, MFAP3, GCGR, ZNF184, CALCOCO2, MAP3K19, ZNF548, HMCN1, MARCHF8, NIPAL2, NPPA, ANGPTL2, CDK20, TUBA1A, MBNL2, INSM1, A4GALT, MORF4L1, WIPF3, SLC35D4, ADAM19, UGT1A1, NIPSNAP3A, CACNG4, EEF1A2, MICB, KCTD15, KIF3C, FOXRED2, KLC2, RIMKLA, SOX4, CTNNBIP1, SRI, PGM2L1, FSIP1, NUS1, CTSS, TMEM198, PUF60, KLK7, PTGS2, AKR1B10, TCERG1, ZC3H6, FBXO43, ZNF84, CSE1L, GPRC5C, DECR1, KCNK6, MISP3, DNAI1, EPB41L1, CCDC102B, CLDN5, IL27RA, POGLUT3, AZIN2, IL1B, ONECUT2, CLEC18B, TMTC1, STK40, REPIN1, SACK1A, CEP162, SOAT2, HDDC2, PRODH2, CA8, AOC2, PTPRJ, PCDHA10, PCOLCE2, LMAN1, ZNF235, PIGO, KRT19, E2F2, FLNB, ARL9, LASP1, KLRG2, GNRH1, ADGRF5, PARP16, FUT7, TCN1, NHLRC4, ETF1, PLAUR, ZNF850, IL34, PPP1R14D, BNIPL, MCTS2, ABCA1, NTF4, RAB40B, ASPDH, ENDOU, PTPRR, VWA3A, IL4I1, SEMA4C, ARSJ, SLC25A42, SELENOP, TMTC4, CYP3A7, KLHL24, MYBL1, CA12, GNE, CATSPER1, SH3PXD2A, KRT16, LY6D, ZNF503, EPHX3, MORN2, MED16, G3BP2, CHML, SCN1B, IL32, LGALS4, MAP1B, H4C8, SFTPA2, LRRC46, TMEM97, SCAF1, ADGRF4, DYNLRB1, TAS2R31, TIMP4, TAMALIN, RTN4RL2, KIAA0319, GNB1, WHAMM, PRELID2, TSPYL4, ACTR1A, NFKBIA, GTF2IRD2, RAVER2, NECTIN2, LGALS3, ST3GAL4, H2BC4, ANKRD42, ATP6V1G1, ZNF396, LGR4, CABP1, LSAMP, SGSH, PRSS53, RBP4, PAIP2B, PAG1, ASB14, BIRC7, PCNX4, PRRT1, TMEM45B, QSER1, DHDDS, PI3, LBH, EEIG2, STARD9, LFNG, C4BPA, P3H4, FREY1, PODXL, KCNH4, P3H3, DLL1, STK39, ZNF433, C1QTNF6, DLX3, ACTBL2, SEMA3A, TLE2, IFRD1, CPNE7, LRP8, SERPINE3, HPCAL4, KCNK9, PRRG1, KIF2C, HIP1, NR1I2, ZFAND2A, STOM, OCLN, KIF17, SERPINA4, PTGS1, DCAF4L1, BCO2, ENG, TREH, SARDH, SELPLG, TGFB2, SACK1C, UNC93B1, FCRLB, TRIM46, ACOX3, FNDC7, CDHR5, CYP4F3, GPA33, MYO18A, ADAMTS1, CLIC2, KCTD2, CDX1, ENHO, ZNF695, ST3GAL6, CCNI2, EXOC3L1, CHST13, PCK1, TUBB3, RGS17, EIF4EBP2, MEX3B, SATB2, CDKL2, MUC5B, STUM, NREP, WNT10A, ASPHD2, FAM174A, IL13RA1, SLC28A1, BTBD3, CBX2, WNT11, ZC3H12D, SLC10A7, RAB27B, ATP1A3, PRSS12, OTUB2, SH3BP5L, ARHGAP1, FAM219A, BCL2L2-PABPN1, RGS12, PKDCC, PLCL2, SOX2, PNMT, LYSMD2, NEDD9, C6orf15, MACROH2A2, FAM241B, TOP6BL, GJA3, PDLIM4, ADGRF1, CCDC198, KIAA1191, IQUB, PERP, EGFR, NAV2, MAPK12, DPYD, USPL1, SLC39A4, OXCT2, SPDEF, FGF17, IGFALS, ENO4, CFAP65, SHH, CYP2S1, BAMBI, SCUBE3, CALCOCO1, BDNF, CCDC157, CFI, CIMAP3, RAB17, NRN1, SHISA7, PGF, ZNF629, ECI2, CYP4F12, ARRB1, ULK1, PPP1R1C, FAM3B, GOLT1A, ALS2, ELN, ATP6V1F, SMIM29, CACNG6, NWD2, NEBL, SOWAHC, PPT1, PLS3, NDRG2, SMPD2, ENTPD4, TCTN2, PPP1R18, SNX17, KPNA7, CBR4, CFAP53, ADH1C, GNPDA1, SLC19A3, SEMA7A, SEMA3C, LMO2, CAMK2N1, CORO1A, SYT15, SORBS1, MVK, CLIP3, KRT81, GSDMB, CDC42EP2, JAK1, OSBPL9, CD36, PPARGC1B, ZNF527, AOC3, UCP2, SP110, TCF21, ZNF596, SOBP, MCAM, PRR11, SIM2, ZMYND10, LIMK1, SCD, DIPK1A, ABCF2, CHRD, ADAM17, REEP1, MMP14, MMP3, HS1BP3, IL2RG, EIF5A, KLK6, KCNK15, KCTD7, CD4, TFRC, INSC, SNX18, CDKL4, ADAM9, OMG, TTLL10, ZNF563, RAPGEF1, SLC36A1, RTN4R, DLX1, CD6, WDR93, CLIC5, MAP3K20, TMEM39B, ATG9B, DOCK4, SYT8, ARHGEF40, ETS1, LHB, MACROD2, NDST1, SPACA4, COL28A1, FLNC, PPP2R5B, CSTPP1, CDR2L, NCAPD2, ATXN7L3B, RASGEF1A, BTBD16, ST3GAL1, GJB6, PHYHIP, BNIP5, ST14, PLB1, POLD2, BRF2, ST13, TMEM243, HADHB, PROX1, PLPBP, SOCS2, DISP2, PEMT, ZNF225, NMUR2, ZNF701, PI16, LIPE, APOC1, RUMY4, EOLA1, GPC2, TBX3, PDCD4, CSPG5, GRHL3, NCAN, HSD17B10, LRRC10B, NDEL1, LATS2, MAFF, PIM1, RHBDF2, RASSF1, DYNC1I1, UBE2D4, HLA-DOA, TGFB1I1, TPD52L1, C11orf86, BCL9, IQCF1, SLC67A2, TGM2, FCAMR, RAPGEF5, BCL2L12, BCL7A, H2AX, OVOL1, C5orf52, ITGB7, NPM2, SPACA9, MT2A, CEP70, NF2, PSPN, ZFYVE1, NACAD, CCDC92, ITGB4, LRRC75B, CLASP2, CELF3, GPR156, RAB30, MAPRE2, GNPNAT1, CCDC149, UBE2B, CD151, RAB20, ZNF233, PPP2R2A, KLC3, HS3ST1, ALDH1A3, STEAP3, PTPN11, CRB2, GDA, DHRS9, EFCAB12, MATN3, TMC7, ITGA6, PHGR1, POMGNT2, TMPRSS4, RGCC, DNAAF4, FAM20A, ABHD4, CAPS2, SYT13, GRIN3B, LGR5, FAM209A, SHANK3, STX8, VIPR1, NT5DC4, GPRIN2, SH2D4A, HPGD, KRT86, TIGD4, GABRP, PXDNL, VLDLR, NR5A1, MMP7, ABLIM3, RPGRIP1, ORM2, PTPN12, IL1RAP, ANO1, RAMP1, PITPNC1, NPTN, FBXW4, PIP4P2, C9orf50, CTSO, FAM171A2, GLDN, ITGAX, PIH1D2, SAPCD2, ZFP69B, CDKN2C, DCAF1, TMOD1, PARM1, KAT5, CYBRD1, MAN2B2, TMEM116, ODAD1, EFCAB7, TMEM59, DNAJC3, DNAAF1, AQP1, CHN1, LAMC2, TTC39B, PDRG1, AP3B2, LVRN, KRT8, UAP1, CSPG4, OGG1, LAMB3, TMEM176A, ELMOD3, FAHD2B, CTTNBP2, THEMIS2, CHRNB2, LGALS7, KCNF1, ZNF461, EFCC1, CARD9, PLCG1, SGK1, KCNK1, TMEM92, FAM227A, AGXT, CHST4, SCFD2, ULK2, TPGS2, BLCAP, NOTUM, LYZ, COLEC11, CARMIL2, NKIRAS2, KIF26B, SLC22A2, ZNF467, CYFIP2, SLC6A20, SIRPA, SLC7A2, ELOVL1, ATP1B1, DCDC1, MGAM2, LILRA6, CEP41, NR5A2, AQP3, TALDO1, POLR3B, ADCY5, HARS2, SULT2B1, SLC43A2, SPATA17, CFAP210, CARNS1, CYSRT1, ELFN2, PRSS3, GDF15, RPL30, DENND6A, CCDC15, CCNA2, TMUB1, CHMP2B, ZNF404, ACE, HK2, CDK3, ACER2, NCMAP, RIN1, PBRM1, OLFM2, IPO11, ITGB8, WBP1, GPR173, RSPH1, DYNLT4, NLRP14, UTS2B, JUND, FGF19, ITGA2B, MATN2, DNAH10, RPAIN, NEB, HAS2, PIP4K2A, GPRC5A, DAPK2, CAPRIN2, SENP7, KICS2, LCN2, CCNP, LGR6, HEXB, LYPD6, TMSB15A, EPS8L3, MTA3, FHIP2A, ARL11, OCRL, ATP1A1, LGI3, MYCT1, TMEM98, ELMO1, DUSP16, FAM135A, PELI2, NDRG3, MYL9, COLGALT1, C20orf96, ABCG2, SLC67A1, DCAKD, TAC1, TFEB, GPRIN3, SPTSSB, CAMKMT, H2BC5, PNMA2, RAB36, AK4, KLF4, RCBTB1, GFI1, KLHL30, TERT, ING4, TNFRSF18, OLFML3, STK38L, THOC5, B3GALT5, FLCN, TH, KRT4, EDN1, NPC2, LPAR5, SLPI, ITGA9, MGST3, CFAP99, TBX19, NYNRIN, RNF125, SBK1, CX3CL1, CTSE, TNNT2, B3GNT7, PPM1F, NPFFR1, ATP5MF, ERMAP, RAPSN, EHD1, VGLL3, SLC6A16, ZNF214, FA2H, ATG4D, ZNF385A, TMEM80, EGLN1, PRTFDC1, CSGALNACT2, PDE8B, KCNS1, PTGFRN, TMEM53, POGLUT2, SEPTIN11, MUC12, RASL10A, PLIN2, HTR1D, ZNF773, HOPX, CDKAL1, ZNF559, GPLD1, PRX, ZHX1, VNN1, IFFO2, SNRPE, SLC60A1, C20orf204, NIM1K, TBXAS1, NIPAL1, PAK4, HNF4G, SEMA4F, CIMIP2B, SLC25A30, OCEL1, POM121, NME7, ILDR2, SLCO3A1, RCL1, FGF22, LRRIQ1, NOX1, MAGEA12, ANKRD45, CFAP36, KCNE5, SGCA, CEMIP, CTBP2, TMEM17, C1orf116, TUBB2B, SRRM3, RAB21, S100A3, ZIC5, CHST14, DOC2B, WFIKKN1, CCDC30, APOO, ARMC8, GJB4, ZNF530, PRLR, P2RX6, FER1L6, APOBEC3B, F2RL1, PAICS, STRA6, MTMR11, TMEM88, AP5Z1, ATP2B1, NHERF4, MAP1LC3B, FBXL14, IRGQ, GASK1B, PLEKHA1, UBXN11, SLC9A2, BDH2, TNNI2, SNAPIN, TCTN3, MSANTD1, SLC22A23, FOXO1, IGF2, TMT1A, AHRR, KATNAL1, SPDYE3, NR0B2, ITGB1BP2, ZBTB7C, DYNLL2, ARID3B, GKAP1, IGSF3, BCL3, LGALS2, SLC35D2, TMEM151A, THAP12, HYDIN, POU3F1, AOX1, ARHGAP9, TSC22D4, OAF, CCDC9, MGAT3, PIGT, ARHGAP29, HSPB8, HEG1, STARD3NL, F10, SH3BGRL, SELENON, NUPR1, MARCHF3, RNF4, SLC24A3, STS, PINLYP, CXCL8, FAM221B, NEK11, CARMIL3, KALRN, VASP, C2CD4C, MSLN, INTS6L, APOE, SLC26A11, SUMO3, ARHGAP26, B4GALT5, ATP8B2, CRYBB3, ZNF383, TRERF1, DHRS3, RHOU, TSEN2, DZIP1L, TM4SF4, CAV2, PSMD10, STARD13, ELMOD2, GRIN2D, DOK3, STBD1, ANKRD29, PRB3, NDFIP2, SBSPON, GLI1, LGMN, CYP2C18, ZNF674, CREBL2, CAP2, GSTA4, HGFAC, NEU1, MSMO1, MUC17, EFHC1, ALDH3B1, GOLM2, HOXC13, STON1, TUBGCP4, ABHD12B, CERS6, PARD6G, TTBK1, MMRN2, LARGE1, C1orf105, CMYA5, ZMIZ1, RASD1, PLA2G2F, CXCL2, RCC1, SSX1, STX19, ADGRG5, SUSD4, CCDC17, TRIM54, PIGR, SH3TC2, VTI1B, ENPP2, ARL15, PCYOX1L, RNF144A, TGFB3, TFR2, DMTN, ID1, TFF2, L1CAM, MLPH, KLHDC3, TRNP1, COL20A1, SEMA3B, PYGB, KRT13, FRAT1, GRAMD1A, BRI3, PGM2, MIMS1, ABCC3, WDR70, AIF1L, ZNF222, PHF7, LTBP1, KRT20, PISD, LHFPL2, FERMT1, UNC45A, ATP6V0E2, ARRDC3, FOXO3B, ZNF44, CLCN1, PCDHAC2, PLA2G2A, UGT1A10, TMEM25, COL1A1, RNF187, CYTH3, UPP1, ADAM10, SPIRE2, VSIR, TECR, PADI1, KCTD3, FBXL18, WHRN, HAPLN3, CD274, RNF208, SLC4A11, SLC52A2, PLEKHA4, HDAC11, HOXC6, KIAA1549L, PPARGC1A, LTBR, PGM1, MARCKSL1, TG, ANKRD53, GALR2, ESR2, NECAB2, DUOXA1, TRIM45, IL18BP, FXYD3, EIF5AL1, PRR15, ALG14, CNN3, TNS1, ADAMTS9, KIAA2013, GPAT3, FAM131B, MAT1A, ELF3, SLC22A3, WNT3, TNFSF9, DEPP1, SSC4D, SEPTIN4, PRR5L, MAL2, PLA2R1, PPP1R15A, AGMAT, STX4, SLC12A2, SFT2D2, RUNX2, ASS1, CCNB1IP1, TNFSF13B, CPT1C, STAT2, PIK3C2B, RRAGB, CTDSPL, TSPAN3, STOX2, HSF2BP, CD55, PPIL6, SCARF1, GGT1, SINHCAF, ZNF678, ZNF136, EGR2, TYRO3, CLBA1, ZNF486, SSPN, NLRP11, CEBPB, KAT6B, LDLR, LTB, RRAS2, TUBA1C, MKRN3, HMGN5, SFRP5, FFAR4, PRR36, ANKRD40CL, XKRX, SLC40A1, MMP2, SP6, PKP1, ATP2B4, PCDH1, UAP1L1, DNAJC5G, CST4, PAGE1, GABARAPL1, SLC9A5, TRIM14, ZNF30

Column: 41388_2021_1847_MOESM2_ESM.xlsx-SW480-Unnamed_11
Caption: We further assessed the transcriptional program after TGM**2**  Supplemental Table S2
Genes (1772): TOLLIP, IL20RB, TFR2, TMPRSS4, DOC2B, VASP, IFFO2, KLK7, CHRD, ARRB1, CLEC18B, PLA2R1, KIF17, SPIRE2, HEXB, CXCL2, STK40, HDDC2, ZNF467, MGLL, ARHGAP9, DECR1, PYGB, ZNF701, NT5DC4, PTPN12, CATSPER1, MSS51, ARL9, TNNI2, MYO5B, C5orf52, PI3, RASEF, OGG1, SARDH, ATXN7L3B, CYP4F12, ING4, RAB3IL1, SSPN, EXOC3L4, ZNF136, PIP4P2, THPO, NDST1, C16orf46, TBX3, CLDN1, GALNT14, ZNF433, HSPA12A, PDLIM4, DHDDS, GPR37, EZH1, STK39, NR5A1, MSANTD1, GPA33, ESR2, PKIG, OMG, ZNF429, PKHD1, CDYL2, CBR4, RAB21, NECAB2, ATP2B1, BRI3, EFCAB7, USF3, MCFD2, FAM221B, PDGFB, USPL1, NLRP11, KRCC1, PCCA, EPS8L3, ST13, FBXO6, KALRN, RIT1, SLC25A42, NKIRAS2, GPR17, SHANK3, ZNF385A, ANKRD45, AKR1B1, MRAP2, LAMC2, SPTSSB, TYRO3, MN1, VNN1, HDC, B3GAT1, PAX4, KCNK1, HPDL, TAS2R4, IL18BP, OSBPL9, DOCK4, SLC6A20, MMP3, BRD3OS, UGT1A10, ASPHD2, EXT2, IL1RAP, FAM53B, MGAT4A, SLC6A16, P3H3, SACK1E, CFAP99, UGT1A1, ARL11, DDA1, CHRNA5, ULK1, MICB, RAPGEF1, C1QTNF6, POU3F1, ZNF225, TP53AIP1, PTGFRN, ELK4, STOX2, COL16A1, NIM1K, KLHL30, DCAF6, SOBP, FBXL18, AOC3, SPDEF, PIGT, BAD, CYBRD1, CD274, BRF2, GRB10, TAC1, AK4, DISP3, SERPINE1, TGFBR3, SPATA7, NPPA, SLC67A2, PCOLCE2, OBSL1, PRR36, CCDC17, ANKRD53, TUBB2B, SINHCAF, ATP8B2, RNF4, C11orf86, RIPOR1, P2RX6, ZNF596, TMEM88, KCNF1, H2AX, PLEKHB1, HHLA2, NCMAP, POLD2, ZNF567, CLDN3, ENO4, TNFRSF18, ZNF396, DCAKD, CELA2B, MFSD2A, MOK, SFT2D2, RASGEF1A, GNPDA1, RTN4R, UNC45A, SLPI, GPNMB, GRAMD2B, MAPT, QSER1, SLC52A2, GALNT12, PLEKHA4, CAPRIN2, ABCG2, SOWAHC, NKIRAS1, THOC5, KLF2, STMN1, TCF21, EGFR, TRNP1, PTPRE, PPCS, MAP3K20, GCNT3, TMEM17, CD4, OCRL, CES1, PDE8B, TMT1A, ITGAX, PLPBP, SIM2, CDKAL1, KCNK15, KRT16, ARFRP1, NEK11, SFRP5, URM1, C20orf96, CRB2, EIF4EBP2, FER1L6, STEAP3, WNT4, NEBL, PODXL, CDX1, PLBD1, CCNA2, NARF, CRACD, DNAAF4, IL2RG, LIAT1, OCEL1, CMYA5, WHAMM, PPP1R1C, GPX2, FGF17, FAM3D, ADAM19, LGI3, FTO, TRIM46, ORM2, CELF3, MYCT1, ZNF527, PRSS12, ACOT7, C2orf72, GPAT3, RHBDF2, SYTL2, ANGPTL1, BBOF1, ZNF486, SUSD4, CRACR2B, SLC24A3, PLXND1, KCNK6, HSD17B6, TRPC1, SLC12A2, ITGB7, ZNF404, OR2A7, ACER2, TTLL7, RNF2, SMAD7, FNDC8, EEIG2, DLX3, DNAI3, FLCN, PERP, ACTR1A, LIMK1, TCTN3, ASB14, MKRN3, REEP4, FLNC, LSAMP, PPT1, CEBPA, MFAP3, ABCF2, SCAF1, SH2D5, TMEM116, BCL3, PRDM8, MUCL3, AANAT, KLC3, GPR156, MED24, HMCN1, ENTPD4, SGCB, HSPD1, ANXA4, ALOX12, RAPSN, SLC35D4, MAOA, CIMAP3, PTPRH, LMF1, JUND, RPL18, ELF4, ZNF10, TMEM176A, KCNC4, PELI2, PRR5L, KCNS2, HSF2BP, MUC16, AOPEP, ZNF350, ACVRL1, PRX, CNTNAP1, SERPINE2, ATP2B4, DNAAF1, CIMIP5, GALR2, VSIR, SYT15, SLC36A1, LTB, ANKRD40CL, CLDN23, STRA6, TMEM132B, CENPO, SEZ6L2, PSMD10, AGMAT, DUSP7, LDLRAD4, SELENON, ADAM9, WIPF3, TIMP4, ATOH8, VILL, SPACA9, PRTFDC1, MICAL2, SHH, MYLK3, IGLON5, VSIG10L, PRODH2, ZC4H2, EMID1, TLE2, LGR4, GNB1, ATP6V1G1, ZMYND10, OLFML3, HEG1, BLCAP, PTPRR, MARCHF3, CTNNBIP1, ARID3A, IQUB, GALK2, H2AC11, ABCA1, EFNB1, SH3PXD2A, DZIP1, ZC3H12D, NEB, LRRIQ1, PRR18, OSCP1, CLPTM1L, SRRM3, TNIP1, TMEM198, SLC1A1, CAMK2N1, CLDN12, ADTRP, KIAA2013, MMP7, C1QTNF1, LRRC46, FAHD2B, PROC, MSLN, FBXL14, PDRG1, CTSO, PCYOX1L, BID, THAP8, NEXN, TMEM25, TMC7, MYH7B, PLPPR2, CEACAM5, CAV2, ELF3, LVRN, PRR15, CDK20, GPRIN3, STOX1, LRRC75B, RCL1, CAV1, PLCG1, SUSD2, STBD1, TMEM97, B3GALT5, CD37, TNNT2, CPNE7, PRSS53, TBX19, GPC2, EEF1A2, FAM171A2, PPP2R5B, ARRDC3, ENG, TMEM53, LMAN1, UAP1, PGM1, TTC39A, SCUBE3, TIPE3, HTR1D, BTBD3, MYBPC1, CYP4F11, FOXRED2, AP3B2, CAPS2, MARCHF8, NLRP14, SEMA4C, CEP162, STX4, TNFSF9, BCAS3, CALR, SP6, PTGS2, POMGNT2, GFI1, BCL2L12, REG4, ADRB2, HMOX1, TMEM80, BCO2, CFAP251, ZNF235, TEAD2, FAM227B, SHISA7, ONECUT2, CEP41, VLDLR, GSTA4, KRT81, RRAS2, ETF1, KAT5, PNMA2, KLC2, KLF5, C2CD4C, ST3GAL6, GGT1, SBK1, AGXT, FGF22, OLFM2, EFHC1, EXOSC5, CEACAM7, SERPINI1, CX3CL1, MMP10, GTF2H3, TGFB1I1, GCA, PLIN1, PLCL2, GABBR1, C1S, CTBP2, KIAA1549L, LRRC8B, CSTPP1, GSDMA, CHST11, POM121, PBRM1, ITGA9, CCDC149, TSEN2, RGCC, SKA3, MYO18A, GMFB, KLHDC3, ERVMER34-1, FAM241B, SPDYE3, PGF, DAPK2, DGUOK, CNPY4, RFPL4A, LGALS7, BDNF, F10, PRB3, KLHL29, CHST14, PGM2L1, SIRPA, SYT5, PLAC8, C20orf204, CLCN6, NCR3LG1, DNALI1, FAM131B, PCSK5, FGF19, KRT13, PHF7, KRT8, VKORC1L1, BTNL8, ZNF319, PIM1, CCDC102B, LOC102724197, MRPL54, CARNS1, CPT1C, SMPD3, TBX1, MAT1A, ACTBL2, SNRNP27, GULP1, ZNF44, EOLA1, F3, TIGD4, CORO1A, BBS4, GPR173, E2F2, KAZN, NPC2, CHAC1, SCD, CABP1, ZNF548, FNDC7, NTN4, C1QTNF12, KICS2, SPA17, SLCO3A1, SERPINA4, KLRG2, TG, WFIKKN1, CD151, TH, HK2, CPM, IGFALS, TBL1X, BAMBI, UAP1L1, LGALS2, SNRPE, MT2A, SEMA3A, TSPYL4, SPTLC2, PCDH12, PARM1, PPP1R14D, SUCO, KRT7, AKR1B10, PPM1F, PRSS8, SORBS1, NOX1, TFRC, PITPNC1, IFNGR2, PUF60, TNFSF13B, NUAK2, SPEF1, CAPN5, SRD5A3, NKAIN4, PSMA7, TP53INP1, SLC22A23, CDA, LBH, TRPV6, GSPT1, DPYD, WNT10B, ATP1B1, SH3D19, TDO2, CGNL1, ZNF233, SLC25A30, TMC5, PAGE1, OVOL1, ANKRD52, MPP1, ABCB1, CCER2, CAMKMT, TUBA1C, ALOX5, SEMA3C, LY6D, XKRX, NUCKS1, PPIL6, SLC15A2, RIPOR3, LMO2, GPN1, ALDH3B1, SNCG, EID2B, COXFA4L3, KLRC2, SLC7A7, CYP2W1, RASSF1, ADAMTS9, VGF, PRSS3, CCDC9, S100A3, UBE2D4, PRLR, CA8, NAV2, OAZ1, FOXQ1, CDC42EP2, MGAT3, KCTD7, POGLUT3, FRK, SHROOM4, SERPINE3, PRAME, ADH1C, SYT13, KLHL3, ANO8, SLC9A2, SLC7A2, SLC28A1, CAPN8, DCAF4L1, RCAN1, SFTPA2, ITGB4, IL22RA1, TCN1, CCDC9B, CLIP3, SLC35D2, DUSP4, PPARGC1B, PRSS1, CFAP210, STK38L, PGM2, GPRC5C, PDE12, IRGQ, CHN1, ADGRF4, ELMO1, ABCG1, TMEM45B, BHLHE41, TXNDC12, PPARGC1A, CBX2, AQP3, PAIP2B, NLRP1, SYT12, BNIPL, L1CAM, SLC22A3, HLA-DOA, LYPLA1, ACE, CACNA1I, CST4, LCAT, DUOX2, CHMP2B, NDRG3, PTPN11, IL17D, EDAR, C1orf21, TOP6BL, SOX4, DNASE1L2, STUM, KLK10, SYT17, FAM135A, TMEM243, TRIM14, CFAP65, GPR20, C1QTNF2, HIP1, ZNF184, ATP6V0E2, RSPH1, ZNF462, PANX2, ARL15, CTSB, MUC17, CMC2, DDIT3, SLC38A11, KIAA1191, MTMR6, PAQR3, ADAMTS1, TIMP1, B3GNT7, LRP8, ZHX1, NR1I2, RENBP, RAB30, HAS2, TM4SF4, RPGRIP1, RGS12, SASH1, NRN1, TMEM217, SLC39A4, HPCAL4, ARSJ, ZNF222, ZNF155, ADAT3, TAMALIN, ALG14, RPL30, GRIN2D, PAICS, NRP2, WHRN, CDKN2C, GKAP1, HIPK3, TGM2, LOXL4, GASK1B, RYR1, RGS17, ZNF182, KCTD2, APBB3, COL20A1, NUPR1, HGFAC, CDK3, LAGE3, SMPD2, PLSCR4, PPP2R2A, LIMA1, PDE2A, SLC67A1, ODAD1, PLAUR, ZNF773, CITED4, UNC93B1, DLX2, SGSH, SLC25A19, SCNN1D, ARHGEF40, BEAN1, ZNF563, ADAM10, BCL9, ARHGAP26, NUS1, A4GALT, KAT6B, CLDN5, GSDMB, GPR137B, SLC20A1, FCAMR, COMMD9, GRIN3B, FOXJ1, FGFR3, DUSP16, KRT86, POLB, TADA2B, GTF2IRD2, PCDH1, CLDN9, ZNF559, BAAT, ETS1, MYLK, GDA, NAV3, MAN2B2, DENND6A, CLCN1, SENP7, PDGFRB, PRR11, MYOM3, SP110, FSIP1, HES7, PHYHIP, FAM209A, RHBG, GYG2, CLIC2, CDH7, NIPAL1, LRRC10B, PRRT1, TSC22D4, CAPN9, HPGD, UCP2, MATN3, DNAJB5, ZNF530, ZMIZ1, G3BP2, AP5Z1, S100A2, HSPB8, CDKN2D, S100A5, CD14, ZNF674, CALCOCO2, STX19, EMP1, MAPRE2, NMNAT2, SH3BP5L, SULT1B1, TAS2R31, RRBP1, CCDC8, DLX1, CARMIL3, SMIM29, CDHR4, STON1, IL23A, ZBTB7C, SLC16A12, KCTD15, CARD9, PAQR5, CEMIP, CD82, NYNRIN, KCNS1, NFKBIA, PARP16, LPAR6, LCK, NR5A2, MAP6D1, MYC, FRMPD3, TMC6, RARRES1, MCTP1, RRAGB, CFAP61, TCEAL1, IFT122, ZNF629, GPLD1, DYNC1I1, ADGRG5, SEMA7A, BCL11B, SELENOP, POLK, GNE, GJA3, TMEM92, ANO1, ZNF211, LTBP1, PROX1, LYPD6, ANXA10, FAM174A, APOC1, MTA3, INSC, KPNA7, FRAT1, TFF2, CYP3A7, SACK1A, KLHL24, IFRD1, STOM, IGSF3, MUC12, BDH2, HMGN5, MIPOL1, ITGB8, ZNF697, IL1B, ZFYVE1, SPAAR, CASKIN1, MEGF9, KIF26B, PDE10A, KCNE5, LGMN, ZNF385C, TXNL4B, COL1A1, TTC1, TCTN2, CHD3, ARHGAP29, FHIP2A, TMEM238L, RS1, VWA3A, GNPNAT1, CXCL8, TCERG1, CCDC181, LRGUK, BEND7, KCNK5, DCAF1, KIF2C, DBP, EGR2, GJB4, UBXN11, PPP1R36, NOTUM, NWD2, CD55, PDCD4, POLR3B, SNAPIN, PIK3C2B, PCDHAC2, PTGS1, CREBL2, LPCAT2, ITGA6, HOXC6, CTSK, FSTL3, CTTNBP2, PRELID2, SYNPO, NDRG2, NTF4, SERPINB7, KLHL7, PLIN2, DEPP1, KIAA0319, IQCF1, HSD17B2, NF2, ASS1, ZC3H6, COL28A1, LGR5, TSPAN1, PPP1R18, CCDC116, MAP1LC3B, AZIN2, RNF125, UBE2B, GRHL3, MAP3K19, PHLPP2, SIGLEC15, EVI5L, CSPG4, WNK4, CMBL, TPGS2, DMTN, ATP1A1, TFEB, GABARAPL1, ANKRD42, CFAP69, BPNT2, CACFD1, ATP1A3, GPR176, LFNG, MFGE8, GPRIN2, LILRB3, P3H4, DAPK1, CCDC92, NIPSNAP3A, TGFB3, ST3GAL1, SELPLG, PINLYP, PIP4K2A, ATG9B, KLHL5, CEP70, MON1A, CD6, RASSF6, ST14, ADGRG7, TSHZ1, SMAP2, GDF15, SOAT2, ZNF268, NEDD9, ZNF684, ZNF419, TMTC1, ARMCX4, TNS1, AOC2, ISLR, HS3ST1, NR0B2, ZFP69B, SACK1C, CISH, SSX1, RAB17, ADRB1, ITGAM, ACTN4, SATB2, THAP12, TMED4, CCDC30, NEURL1B, RASD1, CLIC5, KIAA1614, ERMAP, MARCKSL1, NEU1, GRAMD1A, MROH8, CHST4, LATS2, TP53INP2, NUCLEOLIN, INTS6L, LDLR, C3orf18, PARK7, ATP6V1F, ARL13B, MAP1B, LASP1, PPP1R15A, RARG, RAPGEFL1, GNRH1, EIF5A, POU2AF3, RCBTB1, SSRP1, MISP3, DOK3, ZNF695, ABHD12B, PRKCD, LRRC7, SH3TC2, MYBL1, ZFAND2A, PC, PLA2G2A, SLC43A2, CHST13, ABAT, FNDC3B, ASPDH, PLLP, CTDSPL, PPP1R1B, CALCOCO1, C11orf91, COL17A1, HNF4A, PXDNL, STARD3NL, COLGALT1, GPRC5B, HNF4G, FBXO43, F2RL1, ARL14, CXCL3, COLEC11, TERT, TNFRSF11B, CACNG6, MPHOSPH6, ZNF26, CDKL4, FBXL16, MMP14, CNBP, STAT2, PNMT, LARGE1, KIF3C, CEACAM18, APLP2, SEMA4F, RAVER2, RCC1, IL18R1, TALDO1, KCP, ENDOD1, ELMOD2, SULT2B1, CHRNA7, MLX, TUBB3, PLEKHA1, FAM78A, SDR16C5, SDCBP2, NME7, PCSK4, ULK2, PCDHA10, CST1, ADCY5, SERINC5, GAL3ST1, CTSE, OLFML2A, MOGAT2, MATN2, IL4I1, BNIP5, CCNB1IP1, PCNX4, TRIP6, ADGRF1, DYNLL2, FUT7, ALKAL2, DEPTOR, VIPR1, RASL10A, VTI1B, PARD6G, TRERF1, STEAP4, CEP89, UFSP1, IL34, SNX18, BARX2, FCRLB, HDAC11, RNF208, FRMD6, B3GALT6, PEMT, CSPG5, KRT4, FXYD3, TMEM59, SOX2, WNT3, CARMIL2, EPB41L1, CYTH3, ZNF875, KRT12, KDM6B, ABHD4, POU2F3, AOX1, NDFIP2, PIH1D2, GABRA3, TPO, CERS6, H2AC6, OR2AG2, EIF5AL1, CFAP53, ILDR2, DNAH7, MTMR11, TPD52L1, CHST5, MEX3B, MCAM, PTGES3L, UPP1, SGPP2, CCDC15, TLR1, EDN1, FGD2, MUC5AC, FRZB, MGAM2, ENPP2, DZIP1L, GJB6, CSRNP3, FLVCR2, APOBEC3B, DHRS3, OXCT2, OSGIN1, ZNF461, SDC3, TMEM150B, ADGRL1, KCNK9, HSD17B10, CEACAM6, SLC22A2, CSGALNACT2, ROBO2, HOPX, CYP4F3, VGLL3, TOB1, MLLT11, EFCC1, ANKRD29, ANGPTL2, CIMIP2B, UPK3B, PACS1, MACROD2, SSC4D, ABL1, PPP4R4, MUC5B, CTSS, LYSMD2, MMRN2, LCN2, CRYBB3, IGIP, UTS2B, C9orf50, DYNLT4, SBSPON, FLNB, RBP4, ELF5, ADAM17, KRT20, PLEKHG4B, BCL9L, UACA, NPFFR1, NUP62CL, DNAH5, MAPK12, DNAJC5G, AP3M2, FAM227A, KCNH4, AIF1L, IL13RA1, SOCS2, CYP2S1, CEACAM19, ENTPD6, NHLRC4, TCEA2, SH3BGRL, TRIM45, MORF4L1, RB1, ZNF678, MIMS1, RIMKLA, ELN, ECI2, HYDIN, HAPLN3, COMMD7, GAREM1, NAPA, FOXO1, SH2D1B, ST3GAL4, CCNI2, NCAPD2, SCOC, WNT11, CD36, FAM219A, MAL2, NREP, BTBD16, KISS1R, HARS2, TMCC3, SLC2A6, SPACA4, ELOVL1, DUOXA1, MLF1, RAB40B, SEMA3B, BCL2L2-PABPN1, PSMC3, LHB, LGALS4, KATNAL1, SLC22A1, PBXIP1, EPHX3, RNF187, CSAG1, KLF4, OTUB2, CERCAM, MAFF, ZNF84, RNF144A, IL1RN, ENDOU, GLDN, RAB27B, TPK1, DISP2, RAB36, SMCO4, DLL1, H4C8, OTULINL, WDR93, POGLUT2, PGAP3, FA2H, IL32, GCGR, TMEM151A, SLC2A12, FERMT1, RTN4RL2, COL9A3, LYZ, SEMA6C, SUMO3, H2BC15, SH3GL1, STX8, ANP32B, ADGRB2, CHML, EGLN1, ZNF556, NHERF4, DIPK1A, EBF4, MID1, FAHD2A, RNF11, CCDC136, CDKL2, MACROH2A2, TUBA1A, SP140, ZNF154, MORN2, ADGRF5, TRIM54, MAML1, SET, CLBA1, APOE, TRIM31, HS1BP3, AURKC, NKPD1, NCAN, CFAP36, VSIG2, LCLAT1, TBXAS1, PTPRJ, LRRC66, SLC22A13, RHOU, TUBGCP4, TMEM63C, EPHA4, ALS2, NIPAL2, MBNL2, ATP5MF, PIGR, FMOD, SEMA4G, MSMO1, ALDH1A3, CORO2A, ACSL3, SGCA, PLA2G2F, NPAS2, LPAR5, PAG1, WNT10A, CSE1L, LPCAT4, SYT8, CELSR1, DNAAF3, PLB1, GNB1L, KCTD3, SLC8A1, HMBS, AHRR, RPAIN, ZIC5, DNAJC3, MMP2, CDK2AP1, CAB39L, TMEM39B, RIN1, TREH, FBXW4, APOO, TOP1MT, H2BC12, PSMC3IP, VANGL1, SCARA3, TTC9B, LHFPL2, MGST3, MUC4, IHH, IGFBP6, HOXC13, ZNF414, CLMN, P2RY2, ZNF850, SLC2A2, ARHGAP42, ATP6V0D1, CCDC88A, ZSWIM8, TEX19, CCNP, IPO11, VSIG10, GPRC5A, ARHGAP1, ABLIM3, C1orf53, TARS2, RAMP1, GFOD1, BACH1, IL27RA, CDR2L, RAB20, ELMOD3, ACOX3, PSPN, ATG4D, RFX6, TMEM71, KRT19, STARD9, FAM169A, CHRNB2, EFCAB12, CAP2, CBLN1, ADAMTS7, MED16, RUNX2, GJB5, FSCN1, LCA5L, ZNF383, ARMC8, CYFIP2, NACAD, PKDCC, FAM3B, CACNG4, TMUB1, KLK14, TAF4B, SNX17, PKP1, LDHD, CLEC4A, TTC39B, AP1S3, CYP2C18, TOR1AIP1, DNAH10, DDT, RAPGEF5, CFI, CCDC157, ASCL2, SCFD2, NMUR2, FAM228B, DHRS9, FREY1, TENM1, ITGB5, TTLL12, EHD1, SLC26A11, MLPH, LTBR, PDC, GALNT5, GOLM2, LINGO1, CDS1, PHGR1, CAMK2B, SULF2, TMBIM4, HADHB, CCDC198, PCSK6, PADI1, HR, ITGA2B, B4GALT5, OAF, LIPE, RAD9A, BIRC7, CEBPB, RUMY4, TMSB15A, OCLN, CNN3, GAL3ST4, SSH3, PRKN, LSMEM1, ARSI, RP9, THEMIS2, ZDHHC20, SLC60A1, CYP3A5, ARID3B, C1orf105, EXOC3L1, NIPAL3, C6orf15, NECTIN2, CYP24A1, GOLT1A, RAB11FIP1, REPIN1, TRABD2B, SH2D4A, INSM1, PLS3, SERPINA5, SV2A, GATA5, LGR6, ATP6V1D, AOC1, BCL7A, FAM20A, CYSRT1, ELFN2, PCK1, TMOD1, PI16, ABCC3, TRIM47, TGFB2, GLI1, LGALS1, SLC19A3, SPATA17, SCARF1, PEPD, H2BC5, PHETA2, STS, WBP1, TRPV5, STARD13, CA12, AQP1, SLC10A7, TEK, SCN1B, LAMB3, C4BPA, SAPCD2, WDR70, HAS3, C1orf116, SLC12A8, SIGLEC12, CDHR5, ZNF503, CAVIN4, JAK1, UNC5B, TMEM231, SP8, NPM2, GAL, SGK1, PIERCE1, NDEL1, PAK4, CABP7, KIF7, DNAI1, SLC9A5, GABRP, PIGO, KLK6, TTLL10, ZNF30, LGALS3, FBXO16, PM20D2, PDGFA, YPEL1, EPS8L1, SLC5A1, TMTC4, RDX, PRRG1, REEP1, DYNLRB1, EAF2, MAGEA12, FFAR4, ITGB1BP2, CLASP2, CRY2, IMPG2, TNXB, CCDC13, CCL20, OTX1, SLC4A11, TCF7, OLFML2B, ID1, IL11, ZNF214, TSPAN3, CCRL2, METTL23, PISD, TECR, SLC40A1, MYL9, ZNF280A, SRI, NICN1, ENHO, TTBK1, UBXN8, NPTN, MVK, TMEM98, HNRNPUL1, IGF2, DCDC1
